Paper: PMC12624014 (part 2 of 2)
Source: Rummagene, which extracts columns of genes from supplementary tables. Genes are given as human symbols even where the study used another organism, and not in the table's order.

Column: 41419_2025_7799_MOESM1_ESM.pdf-53-MLKL
Genes (94): AFDN, KGD4, MLLT1, MLLT6, MLPH, MLX, MLXIP, MLXIPL, MLYCD, MMAA, MMAB, MMACHC, MMD, MME, MMP14, MMP17, MMP19, MMP24, MMP24OS, MMP28, MND1, MOB1B, MOB3B, MOCS1, MOCS2, MOCS3, MOG, MOGAT1, MOGS, MOK, MON1A, MON1B, MORC4, MORF4L2, MOSPD1, MOSPD3, MOXD1, MPC1, MPC2, MPDZ, MPHOSPH6, MPI, MPP1, MPP3, MPPE1, MPRIP, MPST, MPV17, MPV17L2, MPZL1, MPZL2, MPZL3, MRC2, MRE11, MRGBP, MROH6, MRPL15, MRPL16, MRPL17, MRPL19, MRPL20, MRPL21, MRPL23, MRPL3, MRPL30, MRPL32, MRPL33, MRPL34, MRPL4, MRPL40, MRPL41, MRPL47, MRPL52, MRPL53, MRPL57, MRPS12, MRPS14, MRPS18B, MRPS18C, MRPS21, MRPS22, MRPS24, MRPS26, MRPS28, MRPS31, MRPS9, MRS2, MSANTD3, MSC, MSH2, MSH6, MSL1, MSN, PALS1

Column: 41419_2025_7799_MOESM1_ESM.pdf-54-MSRB1
Genes (86): COPS9, EEF1AKMT1, MMUT, MSRB2, MSRB3, MST1, MT1A, MT1B, MT1E, MT1HL1, MT1M, MT1X, MT2A, MT3, MTAP, MTCH2, MTERF4, MTF2, MTFR1L, MTFR2, MTHFD1L, MTHFS, MTMR10, MTMR14, MTMR2, MTMR4, MTR, MTRF1L, MTSS1, MTTP, MTURN, MUC15, MUC2, MUC3A, MUC4, MUC6, MUS81, MUSK, MVB12B, MVD, MVK, MXD1, MXI1, MXRA7, MYADM, MYBBP1A, MYBL1, MYC, MYCBP2, MYCL, MYH14, MYH9, MYL12A, MYL12B, MYL6B, MYLIP, MYLK, MYO15B, MYO19, MYO1B, MYO1C, MYO1E, MYO5A, MYO6, MYO9A, MYO9B, MYOF, MYRF, MZF1, MZT1, MZT2B, N4BP2L2, NAA25, NAA38, NAA50, NAA60, NAAA, NAB1, NAB2, NABP1, NACA, NACA2, NACC1, NACC2, NAE1, PWWP3B

Column: 41419_2025_7799_MOESM1_ESM.pdf-55-NAGLU
Genes (93): MT-ND1, NAMPT, NAP1L1, NAP1L2, NAP1L5, NAPEPLD, NAPRT, NAT1, NAT10, NAT14, NAT2, NAT8, NAV2, NBAS, NBEAL1, NBPF10, NBPF14, NBR1, NCAM1, NCAPD2, NCAPD3, NCBP2AS2, NCEH1, NCF1, NCF2, NCK2, NCKAP5L, NCLN, NCOA7, NCOR2, NCS1, NDC1, NDC80, NDE1, NDFIP1, NDRG1, NDRG2, NDST1, NDST2, NDUFA1, NDUFA11, NDUFA12, NDUFA2, NDUFA3, NDUFA5, NDUFA6, NDUFA7, NDUFA8, NDUFAB1, NDUFAF1, NDUFAF2, NDUFAF3, NDUFAF4, NDUFAF6, NDUFB1, NDUFB10, NDUFB2, NDUFB3, NDUFB4, NDUFB5, NDUFB6, NDUFB7, NDUFB8, NDUFB9, NDUFC1, NDUFC2, NDUFS3, NDUFS5, NDUFS6, NDUFV2, NDUFV3, NECAP2, NEDD1, NEDD8, NEGR1, NEK4, NEK6, NEK9, NES, NET1, NEU1, NEURL1B, NEURL2, NEUROG3, NF2, NFATC2IP, NFE2L3, NFKB1, NFKBIA, NFKBIE, NFS1, NFX1, NFYB

Column: 41419_2025_7799_MOESM1_ESM.pdf-56-NFYC
Genes (96): BEX3, NGEF, NGRN, NHLRC3, NHP2, NID1, NIFK, NINJ1, NIP7, NIPSNAP1, NISCH, NIT1, NIT2, NKAIN2, NKAPL, NKTR, NKX3-1, NLE1, NLGN1, NLGN2, NLRC3, NLRX1, NMB, NMD3, NME1, NME2, NME3, NME4, NMNAT1, NMT1, NMU, NNAT, NNMT, NOBOX, NOL12, NOL3, NOL8, NOMO1, NOP16, NOP2, NOP56, NOS3, NOTCH1, NOXA1, NPC1, NPIPA5, NPIPB5, NPM1, NPM3, NPR1, NPR3, NQO2, NR0B2, NR1H3, NR1H4, NR1I2, NR1I3, NR2C2AP, NR2F1, NR2F2, NR2F6, NR5A2, NRAS, NRBF2, NRCAM, NREP, NRG1, NRM, NRP1, NRTN, NSD1, NSDHL, NSG1, NSMAF, NSMCE1, NSUN4, NSUN5, NSUN6, NT5C, NT5C3A, NT5DC1, NT5M, NTAN1, NTN1, NTN4, NTPCR, NUAK1, NUAK2, NUCB1, NUDCD2, NUDT1, NUDT12, NUDT16, NUDT16L1, NUDT3, NUDT7

Column: 41419_2025_7799_MOESM1_ESM.pdf-57-NUDT8
Genes (94): CIMAP1B, NUDT9, NUF2, NUMBL, NUP107, NUP205, NUP37, NUP42, NUP50, NUP58, NUP62, NUP85, NUP93, NUP98, NUPR2, NUSAP1, NUTF2, NUTM2F, NXF1, NXF2, NXN, NXPH4, NXT1, NYX, OARD1, OAZ2, OBSL1, OCEL1, ODF2L, OGDHL, OGFR, OGFRL1, OIP5, OLFML2A, OLFML3, OMA1, OMD, ONECUT1, ONECUT2, OPN3, OR10H2, OR11A1, OR2H1, ORAI3, ORC4, ORM1, ORM2, ORMDL2, ORMDL3, OS9, OSBP, OSBPL10, OSBPL11, OSBPL1A, OSBPL2, OSBPL3, OSBPL5, OSBPL6, OSBPL7, OSCAR, OSGEPL1, OST4, OSTF1, OTC, OTOF, OTOS, OTUD6B, OTUD7B, OVCA2, OXER1, OXLD1, OXSM, OXSR1, OXT, P3H1, P3H2, P4HA1, P4HA2, PAAF1, PABPC1, PABPC1L, PACS1, PACS2, PACSIN2, PAF1, PAFAH1B1, PAFAH1B3, PAFAH2, PAG1, PAGE2, PAGE2B, PAGE4, PAGR1, PAH

Column: 41419_2025_7799_MOESM1_ESM.pdf-58-PAIP2B
Genes (87): GATD1, PAK1, PALLD, PALM, PALM3, PANK1, PANK2, PANK3, PANX1, PAOX, PAPLN, PAPOLA, PAPPA, PAPSS1, PAPSS2, PAQR3, PAQR5, PAQR9, PARD3, PARD6B, PARP12, PARP14, PARP6, PARPBP, PARS2, PARVA, PARVB, PAWR, PBK, PBLD, PBRM1, PBX3, PC, PCBD2, PCBP4, PCCA, PCCB, PCDH1, PCDH7, PCDHB11, PCDHB14, PCDHB16, PCDHGA7, PCDHGA8, PCGF5, PCK2, PCM1, PCMT1, PCNA, PCNT, PCNX4, PCOLCE, PCSK4, PCSK5, PCSK6, PCSK7, PCSK9, PCTP, PCYOX1, PCYT2, PDCD5, PDCD6, PDCD6IP, PDCD7, PDCL3, PDE12, PDE1C, PDE4A, PDE4DIP, PDE5A, PDE6G, PDE8B, PDHA1, PDHB, PDIA6, PDIK1L, PDK2, PDK4, PDLIM5, PDLIM7, PDP2, PDPK1, PDPN, PDPR, PDSS1, PDSS2, PDXDC1

Column: 41419_2025_7799_MOESM1_ESM.pdf-59-PDZD11
Genes (99): PDZD8, PDZK1, PDZK1IP1, PEA15, PEAK1, PEBP1, PECR, PEG10, PELI1, PELI3, PEPD, PER2, PES1, PEX11A, PEX11B, PEX11G, PEX12, PEX14, PEX16, PEX7, PFDN1, PFDN4, PFKFB2, PFKL, PFKP, PGA4, PGAM1, PGAM4, PGAP2, PGAP3, PGK1, PGM1, PGM2, PGM2L1, PGP, PGPEP1, PGRMC1, PHACTR2, PHF1, PHF11, PHF13, PHF14, PHF19, PHF6, PHGDH, PHIP, PHKA2, PHLDA2, PHLDA3, PHLDB1, PHOSPHO1, PHPT1, PHRF1, PHTF1, PHTF2, PHYH, PI4K2B, PI4KA, PIAS2, PIAS3, PID1, PIDD1, PIEZO1, PIEZO2, PIF1, PIGG, PIGH, PIGL, PIGP, PIGS, PIK3R1, PILRA, PILRB, PIM3, PIN4, PINK1, PIPOX, PITPNA, PITPNM3, PITRM1, PITX3, PKD1, PKLR, PKM, PKMYT1, PKNOX1, PKP2, PKP4, PLA1A, PLA2G12A, PLA2G12B, PLA2G15, PLA2G1B, PLA2G4C, PLAA, PLAAT3, PLAC8, PLCB1, PLCL1

Column: 41419_2025_7799_MOESM1_ESM.pdf-60-PLCXD1
Genes (93): PLCXD3, PLEK2, PLEKHA1, PLEKHA2, PLEKHA3, PLEKHA4, PLEKHA6, PLEKHB2, PLEKHF1, PLEKHF2, PLEKHG2, PLEKHG4, PLEKHH3, PLEKHO1, PLG, PLGLB1, PLIN3, PLIN4, PLK2, PLK3, PLOD1, PLOD2, PLOD3, PLP2, PLPP3, PLPP5, PLS1, PLSCR4, PLXDC2, PLXNA1, PLXNA3, PLXNB1, PLXNB2, PMAIP1, PMEPA1, PMF1, PML, PMM1, PMVK, PNKD, PNKP, PNPLA2, PNPLA3, PNPLA4, PNPLA7, PNPO, PNPT1, PNRC1, PNRC2, POC1A, PODXL, POGK, POLA1, POLD1, POLD3, POLD4, POLDIP2, POLE3, POLE4, POLH, POLM, POLR1B, POLR1E, POLR2D, POLR2E, POLR2F, POLR2G, POLR2H, POLR2J2, POLR2L, POLR3E, POLR3GL, POLR3K, POMT1, POMT2, PON1, PON2, PON3, POP1, POP4, POP5, POP7, POR, PORCN, POSTN, POTEF, POTEI, POTEM, POU3F1, PPA2, PPARA, PPARD, PPARG

Column: 41419_2025_7799_MOESM1_ESM.pdf-61-PPBP
Genes (97): PLPBP, PPDPF, PPFIBP1, PPHLN1, PPIF, PPIH, PPL, PPM1B, PPM1D, PPM1F, PPP1CB, PPP1R13L, PPP1R14A, PPP1R14B, PPP1R15A, PPP1R16A, PPP1R16B, PPP1R18, PPP1R1C, PPP1R2, PPP1R3B, PPP1R3C, PPP1R8, PPP1R9B, PPP2R1B, PPP2R2D, PPP2R5A, PPP3CA, PPP4R2, PPP6C, PPP6R2, PPRC1, PPT1, PQBP1, PRADC1, PRAME, PRAP1, PRB1, PRB3, PRC1, PRCP, PRDM4, PRDX1, PRDX5, PRDX6, PRELID1, PREP, PRICKLE1, PRIM1, PRIM2, PRIMA1, PRKAB2, PRKACB, PRKAG2, PRKAG3, PRKAR1B, PRKCA, PRKCD, PRKD2, PRKRA, PRLHR, PRMT1, PRMT2, PROC, PROCR, PRODH, PRODH2, PROS1, PROSER1, PRPF38A, PRPF4, PRPS1, PRPS2, PRR13, PRR14, PRR15L, PRR33, PRR5, PRR5-ARHGAP8, PRRC2B, PRRC2C, PRSS23, PRSS53, PSCA, PSD, PSD3, PSD4, PSEN2, PSIP1, PSKH1, PSMA4, PSMB8, PSMB9, PSMC3, PSMD1, PSMD10, SLC66A2

Column: 41419_2025_7799_MOESM1_ESM.pdf-62-PSMD2
Genes (91): CAVIN1, HACD1, HACD2, HACD3, NECTIN2, NECTIN3, NECTIN4, PSMD2, PSME4, PSMF1, PSMG2, PSMG3, PSMG4, PSRC1, PSTK, PTAFR, PTBP1, PTBP3, PTEN, PTGDS, PTGER4, PTGES3, PTGFRN, PTGR1, PTH2, PTK2B, PTMA, PTMS, PTN, PTOV1, PTP4A1, PTPN1, PTPN18, PTPN2, PTPN23, PTPRH, PTPRJ, PTPRM, PTPRU, PTTG1, PTTG1IP, PTTG2, PTX3, PURA, PURB, PUS3, PUSL1, PWP2, PWWP2B, PXMP2, PXMP4, PXN, PYCR2, PYGL, PYGO2, PZP, QDPR, QPRT, QSER1, QTRT2, R3HDM1, R3HDM4, RAB11FIP4, RAB15, RAB17, RAB1B, RAB20, RAB26, RAB35, RAB37, RAB43, RAB7B, RAB8A, RABEPK, RABGAP1L, RABL2B, RAC2, RACGAP1, RAD51, RAD51C, RAD51D, RAD54L, RAD54L2, RAD9A, RAI1, RAI14, RAI2, RALBP1, RALGAPB, RAN, RANBP1

Column: 41419_2025_7799_MOESM1_ESM.pdf-63-RANBP9
Genes (94): CARMIL2, RANGRF, RAPH1, RARA, RARS2, RASSF1, RASSF4, RB1CC1, RBAK-RBAKDN, RBBP4, RBBP8, RBFA, RBKS, RBL2, RBM10, RBM25, RBM28, RBM3, RBM41, RBM43, RBM45, RBM47, RBMS1, RBMXL1, RBP4, RBP5, RBX1, RC3H2, RCAN2, RCC2, RCCD1, RCL1, RCN1, RCOR1, RDH11, RDH12, RDH14, RDH16, RDH5, RECK, RECQL, REEP4, REEP5, REEP6, RELB, RELL1, RELT, REPS1, REPS2, RETSAT, REXO1, REXO2, RFC4, RFPL4AL1, RFTN1, RFWD3, RFX1, RFX5, RFX7, RGL1, RGL2, RGN, RGP1, RGPD5, RGS10, RGS14, RGS19, RGS2, RGS3, RHBDF1, RHBDF2, RHEB, RHEBL1, RHNO1, RHOA, RHOB, RHOBTB1, RHOBTB3, RHOD, RHOQ, RHOU, RHPN2, RIBC2, RILPL2, RIMBP3, RIN1, RINL, RIOK1, RIPK1, RIPK2, RMDN1, RMDN3, RMI1, RMI2

Column: 41419_2025_7799_MOESM1_ESM.pdf-64-RNASEH2A
Genes (91): METTL25B, RNASEH2B, RNASET2, RND3, RNF103, RNF113A, RNF115, RNF123, RNF125, RNF126, RNF13, RNF130, RNF141, RNF17, RNF181, RNF207, RNF213, RNF216, RNF222, RNF43, RNF44, RNF5, RNMT, RNPEP, RNPEPL1, ROM1, ROR1, ROR2, RORA, RORC, ROS1, RPAP2, RPH3AL, RPIA, RPL10A, RPL10L, RPL13, RPL19, RPL21, RPL22, RPL22L1, RPL23A, RPL28, RPL29, RPL30, RPL37A, RPL38, RPL6, RPL7, RPN1, RPN2, RPP25L, RPP30, RPRD1B, RPS13, RPS15A, RPS23, RPS26, RPS27L, RPS29, RPS3, RPS3A, RPS6KA2, RPS6KA3, RPS6KA4, RPS6KC1, RPSA2, RPUSD1, RPUSD2, RRAD, RRAS2, RRBP1, RRH, RRM1, RRM2, RRM2B, RRP12, RRP1B, RRP8, RRS1, RSBN1L, RSPH9, RSU1, RTBDN, RTEL1, RTN3, RTTN, RUNDC3B, RUNX1, RUNX1T1, RUNX2

Column: 41419_2025_7799_MOESM1_ESM.pdf-65-RWDD1
Genes (89): ENTR1, RXRA, RYK, S100A11, S100A13, S100A16, S100A2, S100A3, S100A4, S100A8, S100A9, S1PR2, S1PR3, SAA1, SAA2, SAA4, SAAL1, SAC3D1, SACS, SAGE1, SALL3, SAMD11, SAMD9L, SAMHD1, SAMM50, SAP30, SAP30L, SAR1A, SAR1B, SARAF, SARDH, SARS2, SAT1, SAT2, SAYSD1, SBK2, SBNO2, SCAF11, SCAND1, SCARA3, SCCPDH, SCGB1D1, SCGB1D2, SCGB3A1, SCGN, SCHIP1, SCMH1, SCN8A, SCNM1, SCNN1A, SCP2, SCYL2, SCYL3, SDAD1, SDCBP, SDF2L1, SDHA, SDHC, SDHD, SDR39U1, SDS, SEC11C, SEC14L1, SEC14L2, SEC14L4, SEC16A, SEC16B, SEC31A, SEC31B, SEC61A1, SEH1L, SEL1L, SEL1L3, SELENBP1, SELENON, SELENOP, SELENOT, SELENOW, SEMA3B, SEMA4F, SEMA4G, SENP1, SENP3, SENP5, SEPHS2, SERBP1, SERF1B, SERF2, SERGEF

Column: 41419_2025_7799_MOESM1_ESM.pdf-66-SERINC3
Genes (92): KMT5A, PRAG1, SERP1, SERPINA1, SERPINA10, SERPINA2, SERPINA3, SERPINA4, SERPINA5, SERPINA6, SERPINA7, SERPINB6, SERPINC1, SERPIND1, SERPINE1, SERPINF1, SERPINF2, SERPING1, SERPINH1, SET, SETBP1, SF3A1, SF3B2, SFI1, SFMBT1, SFN, SFPQ, SFR1, SFTPA2, SFXN2, SFXN4, SFXN5, SGK1, SGK2, SGSH, SGSM2, SGSM3, SH2B2, SH2D3A, SH2D5, SH3BGR, SH3BGRL3, SH3D19, SH3KBP1, SH3PXD2A, SH3RF1, SH3TC1, SHC1, SHC2, SHD, SHISA4, SHISA5, SHISA7, SHISA9, SHMT1, SHMT2, SHPK, SHROOM3, SIAE, SIAH1, SIAH2, SIDT2, SIGLEC14, SIGLEC15, SIK3, SIKE1, SIL1, SIMC1, SIPA1L1, SIPA1L2, SIRPB1, SIRT3, SIRT5, SIRT7, SKA2, SKIC2, SLC10A1, SLC10A3, SLC12A4, SLC12A6, SLC16A12, SLC16A2, SLC16A3, SLC17A4, SLC17A9, SLC18A3, SLC19A1, SLC1A1, SLC1A3, SLC20A2, SLC22A1, SLC67A1

Column: 41419_2025_7799_MOESM1_ESM.pdf-67-SLC22A23
Genes (95): NHERF2, SLC22A23, SLC22A31, SLC22A7, SLC23A3, SLC25A1, SLC25A10, SLC25A11, SLC25A13, SLC25A15, SLC25A16, SLC25A18, SLC25A20, SLC25A22, SLC25A24, SLC25A25, SLC25A29, SLC25A3, SLC25A30, SLC25A32, SLC25A33, SLC25A38, SLC25A39, SLC25A4, SLC25A42, SLC25A44, SLC25A5, SLC25A51, SLC25A6, SLC26A2, SLC26A6, SLC27A1, SLC27A2, SLC27A3, SLC27A5, SLC28A1, SLC29A1, SLC29A3, SLC2A10, SLC2A2, SLC2A4RG, SLC2A6, SLC2A8, SLC30A10, SLC30A3, SLC30A7, SLC31A1, SLC31A2, SLC35A3, SLC35B2, SLC35D1, SLC35E1, SLC35E2B, SLC35E4, SLC35F2, SLC36A1, SLC37A2, SLC37A4, SLC38A1, SLC38A2, SLC38A3, SLC38A7, SLC38A9, SLC39A1, SLC39A11, SLC39A13, SLC39A14, SLC39A4, SLC39A5, SLC39A8, SLC3A2, SLC40A1, SLC41A1, SLC41A2, SLC41A3, SLC43A1, SLC43A3, SLC44A1, SLC44A2, SLC46A1, SLC47A1, SLC4A2, SLC50A1, SLC52A2, SLC5A3, SLC5A6, SLC6A16, SLC6A3, SLC6A6, SLC7A11, SLC7A7, SLCO1B1, SLCO2B1, SLFN5, SLIRP

Column: 41419_2025_7799_MOESM1_ESM.pdf-68-SLX4IP
Genes (77): SMAD3, SMAP1, SMAP2, SMARCA4, SMARCA5, SMARCC1, SMARCD2, SMARCD3, SMC1A, SMC4, SMC6, SMG1, SMG5, SMIM1, SMIM12, SMIM14, SMIM19, SMIM7, SMLR1, SMN1, SMOC1, SMOX, SMPD4, SMPDL3A, SMPX, SMS, SMYD3, SMYD4, SMYD5, SNAP47, SNAPC1, SNAPC5, SNAPIN, SNF8, SNRNP70, SNRPA, SNRPA1, SNRPB, SNRPB2, SNRPC, SNRPD1, SNRPD3, SNRPE, SNRPF, SNTB1, SNTB2, SNX1, SNX2, SNX24, SNX4, SNX6, SNX8, SOBP, SOCS2, SOD1, SOD2, SOD3, SOHLH2, SORBS1, SORBS2, SORBS3, SORD, SORL1, SORT1, SOWAHA, SOWAHD, SP5, SP7, SP8, SP9, SPA17, SPAG5, SPANXA1, SPANXB1, SPANXC, SPARC, UQCC5

Column: 41419_2025_7799_MOESM1_ESM.pdf-69-SPATA18
Genes (95): AFG2B, DENND2B, SPATA21, SPATA2L, SPATS2, SPATS2L, SPC24, SPC25, SPCS3, SPDL1, SPECC1, SPEG, SPG11, SPG7, SPHK1, SPHK2, SPIN4, SPINK13, SPINK7, SPINT3, SPIRE2, SPNS1, SPNS2, SPOCD1, SPOCK2, SPP1, SPP2, SPRR1A, SPRR2D, SPRY2, SPRYD4, SPRYD7, SPSB1, SPSB2, SPSB3, SPSB4, SPTBN1, SPTLC3, SPTSSA, SQLE, SQOR, SREBF1, SREK1, SRGAP1, SRGAP2, SRGAP2C, SRGN, SRM, SRP72, SRPRB, SRPX2, SRRM3, SRRT, SRSF10, SRSF11, SRSF2, SRSF3, SRSF5, SRSF7, SSB, SSBP1, SSBP4, SSC4D, SSH1, SSR1, SSTR3, SSX2, ST13, ST14, ST3GAL1, ST3GAL2, ST3GAL3, ST3GAL6, ST6GAL1, ST6GALNAC6, STAMBP, STAP2, STARD10, STARD3, STARD3NL, STARD5, STARD8, STAT1, STAT2, STAT5B, STAT6, STAU2, STBD1, STK11IP, STK16, STK26, STK3, STK39, STK4, STMN1

Column: 41419_2025_7799_MOESM1_ESM.pdf-70-STRAP
Genes (95): FYRD1, STRC, STRIP1, STT3A, STT3B, STX10, STX1A, STX2, STXBP6, STYX, SUB1, SUCLG1, SUCLG2, SUCO, SUGP2, SUGT1, SULF1, SULT1A2, SULT1A4, SULT1C2, SULT2A1, SUMO1, SUN2, SUOX, SUPT4H1, SUPT5H, SUPT6H, SURF1, SURF4, SUSD2, SUSD3, SUSD4, SUV39H2, SWAP70, SWI5, SYBU, SYCE3, SYK, SYNC, SYNCRIP, SYNE1, SYNGR1, SYNGR2, SYNGR4, SYNPO, SYPL2, SYT12, SYT13, SYT7, SYTL1, SYTL2, SYVN1, TAAR5, TACC3, TACO1, TAF10, TAF12, TAF1B, TAF1C, TAGLN, TAGLN2, TAMM41, TANC2, TANGO2, TAOK1, TAOK3, TAP1, TAP2, TAPBP, TAPT1, TARP, TARS1, TAS1R3, TATDN3, TAX1BP3, TBC1D1, TBC1D10B, TBC1D15, TBC1D16, TBC1D17, TBC1D19, TBC1D2, TBC1D3B, TBC1D3L, TBC1D8, TBC1D9B, TBCA, TBCD, TBCE, TBCEL, TBKBP1, TBL1XR1, TBL2, TBL3, TBXA2R

Column: 41419_2025_7799_MOESM1_ESM.pdf-71-TCAIM
Genes (98): DYNLT4, ELOC, MEAK7, STIMATE, TCEA1, TCEAL2, TCEAL4, TCEAL5, TCEAL6, TCF3, TCF4, TCIRG1, TCN2, TCOF1, TCP11L1, TCTA, TDG, TDO2, TDP1, TECPR1, TEF, TENM2, TEP1, TERF1, TES, TESC, TEX10, TEX2, TEX264, TEX30, TF, TFDP1, TFDP2, TFE3, TFF3, TFPI2, TG, TGFB1, TGFB1I1, TGFB2, TGFBI, TGFBR2, TGFBRAP1, TGIF1, TGM2, TGS1, THAP3, THAP6, THBS1, THBS3, THEM6, THNSL2, THOC2, THRA, THSD1, THTPA, TIA1, TIGD2, TIGD5, TIMELESS, TIMM10, TIMM10B, TIMM17A, TIMM8A, TIMM8B, TIPARP, TIPIN, TJAP1, TJP1, TK1, TK2, TKT, TLCD1, TLE1, TLE2, TLN1, TLN2, TLR2, TLR3, TM2D2, TM4SF1, TM4SF4, TM4SF5, TM7SF2, TM7SF3, TMA7, TMBIM4, TMBIM6, TMCO4, TMED5, TMEM106B, TMEM107, TMEM109, TMEM11, TMEM120A, TMEM123, TMEM129, TMEM132A

Column: 41419_2025_7799_MOESM1_ESM.pdf-72-TMEM136
Genes (97): CDC50B, CLTRN, LDAF1, MACO1, MYMK, PGAP4, PIP4P1, RXYLT1, SLC68A1, STING1, TLCD4, TLCD5, TMEM140, TMEM141, TMEM143, TMEM145, TMEM147, TMEM14A, TMEM14C, TMEM158, TMEM161A, TMEM165, TMEM170B, TMEM175, TMEM176A, TMEM176B, TMEM177, TMEM178A, TMEM184C, TMEM185B, TMEM186, TMEM187, TMEM191B, TMEM201, TMEM203, TMEM205, TMEM208, TMEM234, TMEM237, TMEM238, TMEM242, TMEM245, TMEM25, TMEM254, TMEM256, TMEM37, TMEM38A, TMEM41A, TMEM42, TMEM44, TMEM45A, TMEM50B, TMEM51, TMEM53, TMEM54, TMEM59, TMEM80, TMEM82, TMEM86B, TMEM87A, TMEM8B, TMEM98, TMIGD2, TMOD3, TMPRSS2, TMPRSS6, TMSB10, TMSB15A, TMSB15B, TMSB4X, TMTC1, TMUB2, TMX3, TNC, TNFAIP2, TNFAIP3, TNFAIP8, TNFRSF10A, TNFRSF10B, TNFRSF10D, TNFRSF12A, TNFRSF14, TNFRSF21, TNFRSF25, TNFSF10, TNFSF9, TNNT1, TNPO3, TNRC18, TNRC6A, TNS3, TNS4, TNXB, TOB2, TOLLIP, TOM1, TOM1L1

Column: 41419_2025_7799_MOESM1_ESM.pdf-73-TOMM20
Genes (88): RO60, TOMM22, TOMM7, TONSL, TOP1, TOPBP1, TOR1AIP2, TOR2A, TP53BP1, TP53BP2, TP53I11, TP53I13, TP53I3, TP53INP1, TPBG, TPGS2, TPK1, TPM1, TPM2, TPM3, TPM4, TPMT, TPP1, TPR, TPRG1L, TPRN, TPSG1, TPX2, TRA2B, TRABD2A, TRAF2, TRAF3IP2, TRAF7, TRAIP, TRAM1, TRAM2, TRANK1, TRAP1, TRAPPC4, TRAPPC6A, TRAPPC9, TRIAP1, TRIB1, TRIM10, TRIM14, TRIM15, TRIM22, TRIM24, TRIM28, TRIM4, TRIM41, TRIM44, TRIM45, TRIM47, TRIM54, TRIM56, TRIM6, TRIM65, TRIM69, TRIM8, TRIO, TRIOBP, TRIP10, TRIP13, TRIP6, TRIQK, TRMT1, TRMT10C, TRMT44, TRMT61A, TROAP, TRPT1, TRPV1, TRUB1, TSC2, TSC22D3, TSEN54, TSFM, TSKU, TSNAX, TSPAN1, TSPAN10, TSPAN11, TSPAN12, TSPAN14, TSPAN31, TSPAN33, TZMP1

Column: 41419_2025_7799_MOESM1_ESM.pdf-74-TSPAN5
Genes (84): TSPO, TSPYL1, TSR2, TST, TTC16, TTC17, TTC19, TTC28, TTC3, TTC38, TTC39C, TTC4, TTC5, TTC7A, TTC7B, TTC8, TTF1, TTF2, TTPA, TTPAL, TTR, TTYH1, TTYH3, TUBA1A, TUBA1B, TUBA1C, TUBA3C, TUBA3D, TUBA4A, TUBA8, TUBB, TUBB2A, TUBB3, TUBB8, TUBE1, TUBGCP3, TUFT1, TUG1, TULP3, TUSC1, TUSC2, TVP23C, TWF2, TWIST1, TWIST2, TWSG1, TXN, TXNDC17, TXNDC5, TXNDC9, TXNIP, TXNL4A, TXNRD1, TYMP, TYMS, TYRO3, UBA1, UBA5, UBALD2, UBAP2, UBAP2L, UBD, UBE2B, UBE2D2, UBE2D4, UBE2E3, UBE2H, UBE2J1, UBE2NL, UBE2R2, UBE2S, UBE2T, UBL3, UBP1, UBR2, UBR4, UBTD2, UBXN2B, UBXN4, UCHL3, UCK2, UCP3, UFL1, UFSP1

Column: 41419_2025_7799_MOESM1_ESM.pdf-75-UGGT1
Genes (92): UGGT2, UGT1A6, UGT1A8, UGT2B10, UGT2B11, UGT2B15, UGT2B4, UGT2B7, UHRF1, ULK1, ULK3, ULK4, UMAD1, UNC80, UNC93B1, UNK, UNKL, UPB1, UPF3A, UPP1, UPRT, UQCC2, UQCR10, UQCR11, UQCRB, UQCRC2, UQCRFS1, UQCRH, UQCRQ, URB1, URI1, URM1, USE1, USP1, USP10, USP11, USP32, USP38, USP42, USP47, USP53, USP54, UTF1, UTP14C, UTP20, UVSSA, UXS1, VAMP2, VARS1, VARS2, VASN, VASP, VAX2, VCAN, VCL, VCX2, VDAC2, VDR, VEGFA, VEGFC, VGF, VGLL3, VGLL4, VIL1, VKORC1, VMA21, VMAC, VMP1, VNN1, VOPP1, VPREB3, VPS13A, VPS13B, VPS13C, VPS16, VPS36, VPS37B, VPS37D, VPS41, VPS51, VPS53, VRK1, VSIG10, VSIG10L, VSTM2L, VSX1, VTI1B, VTN, VWA1, VWCE, WARS1, WASHC1

Column: 41419_2025_7799_MOESM1_ESM.pdf-76-WASL
Genes (78): BUD23, CCN5, LDB3, MAP3K20, METTL27, WBP1, WDHD1, WDR1, WDR13, WDR18, WDR19, WDR24, WDR3, WDR33, WDR43, WDR45, WDR59, WDR6, WDR62, WDR7, WDR75, WDR77, WDR82, WDR83, WDR90, WDR93, WDTC1, WEE1, WFDC3, WFS1, WHAMM, WIPI2, WNT3A, WNT5A, WRN, WSB1, WTAP, WWC3, XAGE1B, XBP1, XCR1, XDH, XPA, XPO1, XPO6, XPOT, XRCC1, XRCC3, XRCC5, XXYLT1, YAP1, YARS1, YBEY, YBX1, YBX3, YDJC, YEATS2, YIF1A, YIF1B, YIPF5, YPEL3, YPEL4, YTHDF3, YWHAQ, YWHAZ, YY2, ZBED3, ZBTB17, ZBTB20, ZBTB21, ZBTB3, ZBTB40, ZBTB42, ZBTB43, ZBTB45, ZC3H11A, ZC3H12A, ZC3H14

Column: 41419_2025_7799_MOESM1_ESM.pdf-77-ZC3H3
Genes (97): KRABD5, TUT7, ZC3H7B, ZC3HAV1, ZC3HAV1L, ZCCHC18, ZCCHC9, ZDHHC13, ZDHHC14, ZDHHC20, ZDHHC23, ZDHHC3, ZDHHC7, ZDHHC8, ZFAND2A, ZFAND5, ZFC3H1, ZFP30, ZFP36, ZFP36L1, ZFP36L2, ZFP62, ZFP91, ZFYVE26, ZFYVE28, ZG16B, ZHX1-C8orf76, ZHX3, ZMAT2, ZMAT5, ZMYND15, ZNF143, ZNF18, ZNF189, ZNF195, ZNF2, ZNF205, ZNF212, ZNF215, ZNF217, ZNF219, ZNF226, ZNF24, ZNF268, ZNF281, ZNF283, ZNF284, ZNF30, ZNF322, ZNF326, ZNF329, ZNF335, ZNF33B, ZNF350, ZNF362, ZNF37A, ZNF385A, ZNF395, ZNF418, ZNF420, ZNF425, ZNF429, ZNF444, ZNF445, ZNF446, ZNF462, ZNF48, ZNF497, ZNF511, ZNF526, ZNF532, ZNF541, ZNF557, ZNF561, ZNF573, ZNF579, ZNF584, ZNF600, ZNF605, ZNF618, ZNF628, ZNF629, ZNF652, ZNF658, ZNF713, ZNF729, ZNF746, ZNF768, ZNF771, ZNF777, ZNF780A, ZNF784, ZNF83, ZNF837, ZNF843, ZNF862, ZNF90

Column: 41419_2025_7799_MOESM1_ESM.pdf-78-ZNRF2
Genes (10): ZNRF3, ZP1, ZSCAN2, ZSCAN5A, ZSWIM6, ZWILCH, ZWINT, ZXDB, ZYG11B, ZYX

Column: 41419_2025_7799_MOESM1_ESM.pdf-79-Gene_Symbol
Genes (74): AARS2, AASS, ABAT, ABCA9, ABCB10, ACAA1, ACAA2, ACACB, ACAD10, ACAD11, ACADL, ACADM, ACADSB, ACADVL, ACAT1, ACLY, ACO2, ACOT13, ACOT9, ACSF2, ACSM2B, ACSM3, ACSM5, ACSS1, ADHFE1, AGMAT, AGPAT4, AGXT, AGXT2, AIFM1, AIFM2, AK2, AK3, AK4, AKR1B10, AKR7A2, ALDH1L1, ALDH2, ALDH3A2, ALDH4A1, ALDH5A1, ALDH6A1, ALDH7A1, ALDH9A1, ALKBH7, AMACR, APEX1, APOO, APOOL, ARF5, ATAD3B, ATPAF2, AUH, BAK1, BAX, BBC3, BCAT2, BCKDHA, BCKDHB, BCL2L1, BCL2L11, BCL2L2, BCO2, BDH1, BID, BNIP3, BNIP3L, BOLA1, BPHL, C15orf61, C2orf69, C5orf63, C6orf136, C8orf82

Column: 41419_2025_7799_MOESM1_ESM.pdf-80-CAT
Genes (75): CBR4, CCDC51, CHCHD10, CHCHD4, CHCHD7, CHDH, CHPT1, CISD1, CKMT1A, CLPB, CLYBL, CMC1, CMC4, COA3, COA4, COA5, COMTD1, COQ10A, COQ5, COQ9, COX11, COX14, COX20, COX5A, COX5B, COX6A1, COX6A2, COX6B1, COX6B2, COX6C, COX7A2, COX7C, COX8A, CPS1, CPT1A, CPT2, CRAT, CRLS1, CRYZ, CS, CYB5R3, CYC1, CYCS, CYP27A1, D2HGDH, DBI, DBT, DCXR, DECR1, DHODH, DHRS1, DHRS4, DHTKD1, DIABLO, DLAT, DMGDH, DNAJC19, DNAJC30, DNAJC4, DNLZ, DTYMK, DUT, ECHDC1, ECHDC2, ECHDC3, ECHS1, ECI1, ECI2, EHHADH, ENDOG, EPHX2, ETFA, ETFB, ETFDH, ETHE1

Column: 41419_2025_7799_MOESM1_ESM.pdf-81-FAHD1
Genes (75): FAHD2A, FAM162A, FASN, FASTKD1, FDPS, FDX1, FDXR, FH, FPGS, FUNDC2, FXN, GATM, GCDH, GCSH, GFER, GFM2, GHITM, GLDC, GLOD4, GLRX5, GLS, GLS2, GLUD1, GLUD2, GLYAT, GLYCTK, GPD2, GPX1, GPX4, GRHPR, GRPEL2, GSTK1, GSTZ1, HADH, HAGH, HAO2, HCCS, HEBP1, HIBCH, HIGD1A, HINT2, HMGCL, HMGCS2, HOGA1, HSD17B10, HSD17B4, HSD17B8, HSPE1, IDE, IDH2, IFI27, ISCA2, ISCU, IVD, L2HGDH, LACTB2, LAP3, LDHB, LDHD, LETM1, LETMD1, LIPT2, LYPLAL1, LYRM9, MAOA, MAOB, MAVS, MCCC1, MCCC2, MCEE, MCUR1, ME3, METTL15, METTL8, TIMCC

Column: 41419_2025_7799_MOESM1_ESM.pdf-82-MFN1
Genes (75): KGD4, MFN2, MGME1, MGST1, MIEF1, MLYCD, MMAA, MMAB, MOCS1, MPC1, MPC2, MPST, MPV17, MPV17L2, MRPL15, MRPL16, MRPL17, MRPL19, MRPL20, MRPL21, MRPL23, MRPL3, MRPL30, MRPL32, MRPL33, MRPL34, MRPL4, MRPL40, MRPL41, MRPL47, MRPL52, MRPL53, MRPL57, MRPS12, MRPS14, MRPS18B, MRPS18C, MRPS21, MRPS22, MRPS24, MRPS26, MRPS28, MRPS31, MRPS9, MRS2, MSRA, MSRB2, MSRB3, MTCH2, MTERF4, MTFR1L, MTFR2, MTHFD1L, MTHFS, MTRF1L, MYO19, NBR1, NDUFA1, NDUFA11, NDUFA12, NDUFA2, NDUFA3, NDUFA5, NDUFA6, NDUFA7, NDUFA8, NDUFAB1, NDUFAF1, NDUFAF2, NDUFAF3, NDUFAF4, NDUFAF6, NDUFB1, NDUFB10, NDUFB2

Column: 41419_2025_7799_MOESM1_ESM.pdf-83-Unnamed_1
Genes (76): NDUFB4, NDUFB5, NDUFB6, NDUFB7, NDUFB8, NDUFB9, NDUFC1, NDUFC2, NDUFS3, NDUFS5, NDUFS6, NDUFV2, NDUFV3, NFS1, NGRN, NIPSNAP1, NIT1, NIT2, NLRX1, NME3, NME4, NSUN4, NT5M, NUDT8, NUDT9, OGDHL, OMA1, OSBPL1A, OSGEPL1, OTC, OXLD1, OXSM, PANK2, PARS2, PC, PCBD2, PCCA, PCCB, PCK2, PDE12, PDHA1, PDHB, PDK2, PDK4, PDP2, PDPR, PDSS1, PDSS2, PEX11B, PHYH, PIF1, PINK1, PITRM1, PMAIP1, PNKD, PNPO, PNPT1, POLDIP2, PPA2, PPIF, PRDX5, PRDX6, PRELID1, PRODH, PRODH2, PUSL1, PXMP2, PXMP4, PYCR2, QDPR, RARS2, RBFA, RDH14, REXO2, RMDN1, RMDN3

Column: 41419_2025_7799_MOESM1_ESM.pdf-84-SAMM50
Genes (75): SARDH, SARS2, SCP2, SDHA, SDHC, SDHD, SDR39U1, SFXN2, SFXN4, SFXN5, SHMT2, SIRT3, SIRT5, SLC25A1, SLC25A10, SLC25A11, SLC25A13, SLC25A15, SLC25A16, SLC25A18, SLC25A20, SLC25A22, SLC25A24, SLC25A25, SLC25A29, SLC25A3, SLC25A30, SLC25A32, SLC25A33, SLC25A38, SLC25A39, SLC25A4, SLC25A42, SLC25A44, SLC25A5, SLC25A51, SLC25A6, SLIRP, SOD1, SOD2, SPG7, SPHK2, SPRYD4, SSBP1, SUCLG1, SUCLG2, SUOX, SURF1, TACO1, TAMM41, TCAIM, TIMM10, TIMM10B, TIMM17A, TIMM8A, TIMM8B, TK2, TMEM11, TMEM143, TMEM14C, TMEM177, TMEM186, TMEM205, TOMM20, TOMM22, TOMM7, TRAP1, TRIAP1, TRMT1, TRMT10C, TSFM, TSPO, TST, TTC19, TXNRD1

Column: 41419_2025_7799_MOESM1_ESM.pdf-85-UQCC2
Genes (10): UQCR10, UQCR11, UQCRB, UQCRC2, UQCRFS1, UQCRH, UQCRQ, VARS2, VDAC2, YBEY
